Source: Rummagene, which extracts columns of genes from supplementary tables. Genes are given as human symbols even where the study used another organism, and not in the table's order.

Genes (134): TMPRSS7 TNFSF4 DUSP16 RND2 CCDC179 RNF34 VANGL2 GARIN6 SLC45A4 KIAA0319L USH1C INHBC PLCH1 MYH2 JCHAIN AUTS2 B3GAT2 GOLGA6L2 COL21A1 PRDX6 TMEM278 PDZK1 KDM7A GLDN PDE1C ZP3 MMP3 PDE4B SLC25A25 FZD6 TRIM54 CRYBG2 KRT39 TMEM247 ADAMTSL1 ENPP2 CYP2C19 GABRP HP CPNE4 NHERF4 TGM4 PHLPP1 NCR3 SSC4D GRIA1 SLC7A11 GK5 RAB9A SOX1 NLRP2B MSI2 SDK1 ARL13A PDE5A CLEC4C MMP13 EPB41L4B PRAME IL1RAPL2 GLUD2 CAPN15 CCDC88C ERLN PLS1 RPL3L NCDN CTAGE1 PROX1 VPS37B TRAM2 LTBP1 C2orf72 PRODH2 CDH8 DHRS7 GPR12 PCED1B MSX1 WIPF3 SLCO5A1 AGXT FAM3C SALL2 MYLK2 CLEC4D P2RY14 ZPLD1 SFRP4 RASD1 RAX2 VWDE POTEF CNTN4 HEY1 ZNF536 FUT9 IL27 ABRA GABRA1 SCN1A EPDR1 OR10G3 LHX2 OTOG DEFA5 GAS2 TBPL1 SOX3 PRR5L SLITRK6 ADAM22 CLSTN1 GALNT10 SFTPC FNDC7 WNT10B PLAGL1 OR8S1 TMPRSS9 PERM1 CNGA2 CPA4 FAM187B PAPLN HHLA1 ZBTB49 PRSS36 PHF24 UGT2B4 FRG2C FCRL5 LYAR IGDCC3
Column: 41593_2026_2432_MOESM2_ESM.xlsx-Supplementary_Table_2-Unnamed_27

Genes (83): SLC22A3 ATP1A1 LIPJ IQGAP2 VSX2 GARIN4 DCAF4L2 FGF6 DIO2 OTOP3 XCL1 TFCP2L1 KRT75 KRT17 GGT1 ARSF CACNA2D1 SLC12A2 PTGDS MAGEE2 CGRRF1 INSYN2B HSPB7 HACD1 CIMAP1C ADRB2 ASB15 WNK2 OR52E5 CLCNKA FETUB OR52A5 ECHDC3 HOXA9 STAC HBD GARIN5A NKX6-3 NECAB2 IL11 PCDHA2 PROM2 MS4A13 SPSB1 OR4D9 PTPRZ1 LEP CCL21 CLCNKB RERG LCNL1 FAM220A FOXD4L6 OR51I1 OR3A3 NPPC GPR157 PTTG2 ACOT11 ESRRB RSPO3 DLGAP2 TMEM244 ATP1B2 SAMD3 CA12 CCBE1 MME PGC OR2G6 RNF151 KLHL31 LBHD2 BSND DGCR6 CTXN3 EDN3 SKAP1 LTF C2orf78 GNAT2 NEURL1 OR11H4
Column: 41593_2026_2432_MOESM2_ESM.xlsx-Supplementary_Table_2-Unnamed_28

Genes (431): SFTA3 ACOT12 ETS2 CRYGD KEL HK2 CDK2AP1 RBBP8 AHSG ERICH6B BPIFB1 KRT19 SCART1 MEMO1 FREM1 FSHR HMCES CDV3 TUSC2 RANGRF CXCL17 WDR64 TRIM25 CLN3 SEL1L GUCY2D SPRR3 QSOX2 TNFRSF10C GLIS3 ZBTB47 SLC49A3 HCFC1R1 ZNF845 HEBP1 MED22 DORIP1 PEX6 TMEM187 ZBTB7B GDA URM1 GORAB POM121L2 CDHR5 AMY2A ZNF414 TOP1MT CHADL NUCB2 EBNA1BP2 MAP1LC3C GOLGA8H RIPK4 TCEANC ZNF534 CCDC174 HSPA1L SLC2A12 DMRT2 CHAMP1 IGF2 PUDP TFE3 EXD1 KLK4 VXN BCKDHB LITAF HPS1 ADAMTSL3 KLHL12 FAM131C CILP SLC2A5 CDK3 ADHFE1 SLC26A6 TMEM222 WFIKKN2 P2RY2 DOLPP1 LYLDT1 GCNT1 TOR4A ADGRL2 PLEKHG4B MRGPRE DMP1 MZB1 CHML NPR3 MZF1 ZNF184 ENTHD1 KIAA0753 LTB4R2 REC114 FCGBP ABLIM1 EPHA6 ADH1A PIGBOS1 NLRP14 TENT5D CIMIP2B HCFC1 NCMAP CARD18 TIGIT CITED4 MICALL1 CAST DGKE TUBB8 CNPPD1 ZBTB2 BMP3 PTPN6 RPL39L GSTO2 MSI1 ARHGEF19 CCNDBP1 EPHX4 EIF2S1 ZNF599 USP16 MRPL23 LAP3 TEX14 RHOXF2B DCAF4L1 CHRDL2 GABRR1 CALHM2 MPI TTC39A DPM2 KDM4D ZNF358 GEMIN2 FRMD4B C22orf39 TBC1D3L ERP27 DKK4 PCGF5 ADGRG3 SYT8 C10orf88 DNAL4 PIP TMEM186 MIP CPA2 NUDT6 WDR83 UPK3BL2 MSRB1 PLXNA2 NMBR TCF21 CLDN24 TOX MED28 KCND1 PRSS41 SDHAF1 BOC SSH3 ITIH3 FAM25G PRSS57 EPS8L1 ZNF227 GOLGA8J OFD1 HKDC1 LRRC17 CHTF8 PICK1 ARPC5L GGT6 MAG UTS2 TCEAL5 SEPHS2 PSME1 LPXN FAM3A SFRP1 THSD8 BTBD8 SSR4 SERPINB5 TLCD1 MEIS2 ZNF354A RUSC2 HRCT1 SNN IFI44 CLUL1 BEST2 SIRT4 GLIS2 DYRK4 CNGA4 ZNF596 SGCA SEMA3B PPP1R14D TSLIG2 DLGAP1 AIF1L UGT2B7 PHYH EFEMP2 TEX52 TAF9 RNF20 NUTM2A GTF2E1 PDP2 GSDMD SPRR2E OR13C4 RITA1 TSPAN16 CALB2 CCKAR NOS1 SURF2 MSS51 ZNF281 TFPI2 PRPF38B EPHX3 MRPS26 BTN2A2 ISG20 PCGF1 S100A13 KIFC3 LY6E POTEI HEXIM1 GPR78 ACADSB COPS7A PYURF CAGE1 ZNF418 SDCCAG8 PLA2G12B LRRIQ4 DLX4 CILP2 GAS1 TNFSF15 GMPPB SMIM31 SLC6A9 ARGFX MYL12B CAPN9 CDK5RAP3 PPARD COX17 PKD2L2 ANAPC2 STXBP5 SELENOI PSME3 PPP1R3C BTBD6 UQCC4 KHK FBXW7 FUT8 SMS APOBEC3F APOBEC3G CDK14 OR6B1 LAMTOR5 SACK1E ANXA9 RPP40 PDIA4 UGT3A2 SCYL1 BBS12 ZNF865 LDB1 PON1 CCDC160 S100A8 SUSD2 EPHA2 PPT1 SETD9 SCGB3A1 KHDC1L ZSCAN10 ZNF800 PDCD7 TAB1 TUSC1 NUDT18 ABRACL GFAP CMTM8 CEACAM5 ARRDC1 LGSN BHMT2 CANX ZCWPW1 ANKRD9 LRRC14B PPDPF FLG2 PDAP1 APOBEC1 SLC26A1 UCHL3 CST7 IRAK1 FAM209B NFXL1 NACC1 IFI44L XDH TMEM250 SPRR1B CLDN12 ARR3 ARL4C EBAG9 BTNL2 ALDOA MYOZ1 NGEF PAX6 PRMT6 FN3K SPDYE6 ANKRD2 CCL17 HOMER1 FRAT1 GCHFR THEM4 RHEX HTATSF1 PIGH HRNR AQP3 GABRG1 F11 RASSF4 GJA9 MICA PAK1IP1 BTN3A3 PCDHB11 AQP7 ZCCHC12 CLK1 NFYB PSMC3 PNPLA5 GPR108 MTTP HOGA1 FGF17 RBM15B MT1H TAS2R14 ST6GALNAC1 CEP170 C22orf31 EFNA5 BRICD5 NPSR1 KCNJ10 FPGT GLIPR1L2 MRPL40 AKIP1 TCEAL4 STEAP2 NAT2 PCP2 RBP4 KRCC1 RNF139 ANKRD18B RWDD2A PTGER4 FSBP AKAP3 ALKBH6 SIX4 ABHD4 MUC2 TOMM34 ZNF211 SNX16 KHSRP BLOC1S5 TTLL13 THOC6 TMEM126B RABL3 C9orf152 SLC18A1 CDH17 RNF144B SCNN1B SPATA2 S100A1 PPIAL4G TAS2R13 USP11 SLC16A5 ACKR2 GPC5 SSU72
Column: 41593_2026_2432_MOESM2_ESM.xlsx-Supplementary_Table_2-Unnamed_29

Genes (1789): CLDN6 L3MBTL2 RNF122 ELOVL1 MZT2A CD276 PHRF1 PIGN WDR47 PSMD13 MAP9 EIF3J PEPD ABCD1 FARSA TSNAXIP1 STRADB PCDHGB5 LYPLA2 SH3BGR CROCC2 TBC1D10B TMEM223 MED25 OR2L8 MICOS13 ADCY10 ARMC8 MORN1 TBC1D9B MUC13 TRIM58 NHERF1 B3GALT2 PQBP1 CRY1 PABPC4 TMED6 PFKFB3 LAMB2 SLC60A2 AK2 GAS2L2 UGDH CACNG6 SNX19 ERCC1 WEE1 PCYOX1L PIP4K2C SRP9 ZNF556 TIGD4 DUSP22 PLK3 ZNF234 TMED2 BCLAF1 NEK4 MRAP2 TMEM68 FADS3 ZSCAN21 GCC2 NAP1L1 TSPO DCDC1 TNFAIP1 NDUFAF7 MVB12A PTGER1 ATP6V0E2 CHKA MTRR CCAR2 IMPACT ISCU SH2D3A RAB5C C1orf122 GAA UBIAD1 PRKAR1A TEKTL1 TAB3 MUC6 RBM12 PSMD4 ZNF394 TBCCD1 STK4 LYRM7 MAN1B1 SNAPC4 HADH IKBKE RNF25 ZNF138 SPRED3 PRADC1 MRPS17 GIPR NPEPL1 WDR25 DERL1 FCF1 IQANK1 LUC7L2 MAFK MITD1 ZSWIM9 ARL6 HNRNPU PIERCE2 LIN37 FAM228A GRIN3B BAG4 ZNF770 CFAP52 QTGAL ARFGAP2 THAP4 ADAP1 RDH5 ACOXL MYEF2 ENPP3 CERK GALK1 SVOPL GBP2 AP4M1 DHX58 LEKR1 NAT9 MRPS30 CAPS TTLL10 FXYD2 BARX2 CTTNBP2NL ADAMTSL4 CIRBP IL20RB LOXL3 RCAN3 MID1IP1 RABL2B RHBDD1 FAM241B CUTC PURB AKT1 FGFR4 F5 SPDYE16 C1GALT1 CFAP44 ANGEL1 OR51B5 MRS2 ZDHHC15 DNAH14 SNRPG PTPN18 KCNJ2 FAM174B HDAC11 SETX NMI POLRMT FAM194C RNF26 ARSK HEXIM2 CCT3 TRPT1 PCNX1 RGMA ZNF717 IFI27L2 ZNF502 TCEANC2 FYCO1 CCDC27 WDR53 UBE2G2 NXF3 CANT1 TANGO2 TASP1 ZNF598 ATP6V0D2 TNNT3 GPR63 CIAO1 NEK5 COX6B1 MYH15 MOCS3 GPC2 RNF214 TEX46 POGLUT3 MTMR6 OBSL1 LTAP1 A3GALT2 SERAC1 HIF1AN ENO3 SEMA4A NR2C1 VGLL4 NEK10 NCBP2 ZNF518B ZNF25 COPZ1 PITPNM3 SLC35E1 PBDC1 ENDOG ZNF20 PNOC SCO2 KDELR3 TSPAN33 MAIP1 ACAD8 NBPF14 OPTN TMEM121 ECT2L TPGS2 PCDHB5 PIN4 CMTR2 ZSCAN18 TMEM140 GIT2 TEAD4 LRRC28 FAM81B CDT1 FAM227A MROH9 ZBTB8B RNF123 RHD SPAG17 LENG9 NEMP2 CERS1 CIMAP3 CDK11B DNAJC13 ATP2B4 PPIF TECR NISCH RARA CLPP PPP1R9B STRAP TMEM190 SAXO1 LMTK3 WDR45 ACTN1 PHETA1 TEKT1 DCAKD EIF3K MRPS16 CDC42EP2 ACP6 ASB14 SPAG8 PPP6R1 SMG5 TRA2A NXF1 TRMT1 RBM15 GJB7 FAM216B TRMT2B TMEM87A LRCH2 LFNG MTPAP THOP1 MRPL39 TICAM2 SLC39A11 FASTKD4 ARFIP1 SLC10A6 PHF1 SRGAP2B PPID PINK1 ZNF836 AKR1B1 USP51 ATP13A3 CFAP45 C11orf16 FABP6 SPAG16 ADA ARMH4 STOML1 HPN KCTD17 LMF2 TTLL5 AHCYL1 SSR1 ATF7IP2 EPB41L5 ZNF219 COMMD3 HID1 BIN3 KRT15 LRWD1 TSNARE1 ACACB DCAF12L2 AKAP8 RAB18 TNFRSF25 ZNF333 NPIPA8 EPHA1 SNAP47 LAMB3 RP9 RNF208 CMTM4 MYH7B ARMC9 CLK2 DYRK1B NUTM2G CDNF CLOCK DYDC1 ZDHHC11 EIF1AX DNAAF1 MRPL15 RPL7 FCSK TMEM178A CPLANE1 ARC FGL2 AMMECR1L CRADD NUDT16 RAB11B ENPP5 SLC30A7 EDC3 LEAP2 AIDA REP15 GIGYF2 PTOV1 CDCP2 DFFB ST6GALNAC2 DCPH1 ZC3H6 LSM14B PPP1R3A AUH CRYBB3 CENPX SLC9D1 CREBL2 EXOSC2 MORN5 CDK9 ZNF154 ZNF625 LATS1 TUBA4A KIF3B FRMPD2 SEC24B INTS13 TMEM256 DENND11 ANKRD34B PRR29 ZNF607 GPS2 EFCAB13 SMIM8 GFOD2 PCDHGA8 NTHL1 CLRN3 FAM161A SOCS5 TRAPPC1 DAG1 POMT1 C6orf58 LYG1 TRAFD1 GTPBP4 TCP11L2 CDKN1A SGSH PPP1R10 PFKL SMIM15 PTK2B ADSL BRAT1 ATP6AP1 BEST4 SIAH3 HDHD5 MYH6 ZNF213 RNF187 HADHB ARHGEF25 IKZF2 ADGB HIVEP2 WAC MSRA ZCCHC7 FAM117A SLC6A20 ZDHHC23 SLC16A6 RBM44 PTPN2 NOP53 TOGARAM2 UBE2L6 STAP2 DMAC2 RIBC2 HEATR1 MRPL16 UBR3 KRT23 MCMDC2 FUNDC2 RHBDD3 ATXN3 PIGV TUBB4B RAB3GAP1 ZNF516 SLC48A1 PTGES3 COX8A CAMKK1 DAW1 PBLD ZNF676 TIMM8B KIAA0319 APMAP STAG3 GJA5 SRRM5 RNLS CD72 KLHL15 MRTO4 PLA2G6 RNF185 DYDC2 B9D1 ACTR3C DENR EIF3B FKBP4 GNPDA2 FBXO31 PNMA8C DNAH10 ETFDH ZNF571 EP400 CHAC2 DRC12 ENSA ANKRD35 RSPH14 PSMA4 PIGS ZNF662 KCNE1 CLCN6 CYB5D1 POLR2I SLF1 DAZAP2 SRRT ZNF212 METTL23 TP53INP1 FAM193A TMEM35B ZNF365 EIF2B1 ULK1 C20orf96 HNRNPLL BCL2L2 RRN3 ZNF644 PTPRA GRAMD1C ISOC1 RBBP8NL GCNA PRICKLE3 PCYT1B ANKZF1 PA2G4 ATOX1 ZNF681 SELENON IFT43 VIL1 CHP2 TAF1A ABITRAM USP14 PACRG EIF6 RMND5B CDC42BPG FUT6 PPME1 NGRN ZNF775 MAP2K2 PHF7 C22orf15 STK40 PROS1 GJC3 EPC2 PHKG1 TENT5C UROC1 ZIK1 ZNF77 PARP9 TBX19 SLX4IP DYRK3 SLC22A14 EHHADH FEZ2 LENG8 SPATC1 ZFR DDX23 AGAP5 NIPAL3 STPG1 LDHD ZNF486 YTHDF2 ACTR1B ZNF391 TCFL5 CDK16 BOLA3 HYI ZNF837 RWDD1 SLC9C2 MANSC4 SLC38A3 LSMEM1 HIPK4 AXDND1 DNAAF2 RPN1 SNIP1 SPATA18 SDC1 MAD2L1BP CA5B ZFP37 REELD1 ETFRF1 OSTN ACBD5 AKR1D1 MRPL21 SLC25A14 SIAH2 DBNL PYHIN1 ATP6V1H CENPS REXO1 ZNF132 COL8A2 NRF1 CPSF1 ZNF823 TRPV3 GINS4 ZRANB3 EZR MAPK15 ZCCHC4 SYNPO2L PDIA3 PDLIM1 RAD9A PSKH1 SERTAD1 ABRAXAS2 CEP120 CCDC38 ARV1 RSPH10B2 CEP131 ZNF232 KIF17 NAGLU CERS4 WDR43 TMEM25 GPR107 SACK1B PFAS TRIM23 BAG5 LAX1 SH3BGRL2 TADA1 ZSWIM7 SHARPIN TPPP STON2 CDHR4 PGAP3 BICRA MRM1 TGFB3 DCAF4 MED24 QSOX1 GAR1 WHRN SMIM38 MICU2 SLC16A11 NDFIP1 MB HNRNPH3 TRIM66 MBOAT1 MYOZ2 HARS2 DNAH1 XPC IGHMBP2 MCTP2 RANBP9 SIRT2 ZDHHC24 MRPS10 ZBTB48 UBAP2 PTGES2 EPX PANK1 USP35 DHPS FLYWCH2 HS2ST1 ATOSB TRPM4 TMUB2 MRPL4 RNF44 SSRP1 EXOC3 IGF2R ZBTB18 ACTA2 FBXO6 TM2D1 MINK1 TOMM5 MMACHC DPP3 MKS1 CABCOCO1 GPN3 CBY1 ANKRD53 RAB33A GMNC WDR73 PTGR1 CARD19 TMEM18 RSPH1 AFG2B ACYP2 RASAL1 SCRN3 PAICS SATB1 DLST USP4 DHRS12 TAPBP ACTR1A CDKL1 GDAP2 SIKE1 WDR89 C17orf100 RHNO1 CFAP96 STK11IP GOSR2 CCDC180 ABHD5 CCNO ANKEF1 TOMM20 DRD2 OSCP1 CUL9 LSM4 MLLT1 GGA1 AVEN NUBPL SMU1 SNU13 TESMIN ZNF713 MTMR3 EDRF1 SEC13 CD8A UMPS GOLGA6A CAPSL GPRC5D PHOSPHO2 CBR4 MUC20 NTF4 WAPL SMCO2 CCS HYDIN DGKK DLEC1 ARL8A COQ10A TNFSF13B ANAPC4 STOML3 ZSWIM8 CHIC1 FURIN CYP24A1 PHKG2 CCDC158 MDM2 PEX5 ZBED5 SOAT1 ASXL2 TINF2 DNAJC1 EFHB VPS29 UBLCP1 ZNF180 ZNF329 RGPD2 AGBL2 SLC25A44 LIG3 EHD1 MUC1 DELE1 SMIM22 TRMO LRRC71 ILKAP PLEKHB1 GTF3A DCK EP300 CTF1 RNASEL PKN1 CEBPA NPIPB13 EFNA4 CDC20B SMYD2 ZNF337 SIGMAR1 RBL1 CHN2 KRT80 BAIAP2L1 KNDC1 OCA2 DLAT DNAH12 IKBKB ANKRD20A1 STIM1 SLC14A2 RAB43 WFDC10B FANK1 SMIM19 ZNF768 STPG4 ACAT2 THEM6 DCTN6 VPS35 EVC MAN2C1 ZKSCAN4 RTL8A TOMM7 SLC13A3 TRIM52 SCAF1 TERF2 COQ4 VWA3B MAP3K15 LRRC75A MTA1 GALR3 ZNF44 LRRC9 MTX2 MECP2 GNPTG GTF2H4 OSGIN2 ZNF724 FHAD1 ACBD4 ANAPC1 HSPA4L ZBTB25 DHX40 CFAP97D2 CIB1 HIPK3 TBCA CLBA1 PPP2R5B STX6 TICAM1 RHCE ELOF1 EFNA3 ZNF496 IZUMO4 TTC1 ENO4 TAGLN2 HSF2 ATP23 IFT52 ENDOU NUDT14 SLC28A2 MT-ND2 RPL7L1 COA5 CNNM4 DLG4 TTLL1 ZNF852 LRRC23 AP2B1 DDX20 HCRT ZYG11A HAUS6 ZNF28 TTBK2 TSPEAR KCNRG EID2B ANKRD12 ZNF671 MAPKAP1 TAF10 SPMIP2 DESI2 TRIM41 SMPD1 CYP2C8 CRB1 SLC1A5 SLC25A4 PARP10 SLC4A2 RHPN2 GTF3C6 CFAP144 CXXC1 MPND CCDC8 TIPE3 FAT1 WDR93 TXLNG ACOT9 PSKH2 CYP46A1 C5 ZNF324 SRC ABCC1 FSAF1 KPNA4 FBXL13 ABHD14A TMEM139 SLC11A2 RSPH10B STYK1 DDRGK1 FRYL USP40 TUB ERN1 SLC25A10 SLC3A2 RPGR XKR8 TEKT3 ZNF639 SCAI DEUP1 ELMO2 KDF1 ACRBP SNTN EARS2 IQCE NEK11 OGG1 IGSF9 RBM5 HSBP1L1 CMC1 RRP8 NPIPA2 ZNF621 PLAU CCDC149 SPCS3 ALKBH8 KAT8 ZFP41 PGM1 PLCB3 BBX NBPF3 SLC6A16 SHFL SACK1F CALY MED11 IFT38 CCDC81 SLC25A38 ZNF582 DMRTC1 ITGB4 MTLN SYTL1 PPP1R11 TCHP CRCP NUP62CL ABAT TCEA1 ZNF623 H6PD DNM2 RPAP1 ARHGAP5 LTB4R ZSCAN12 C12orf57 CARM1 EMC8 FAM174C PPOX UBXN11 ZC3H14 HEATR5B MRPS27 PSMC1 NEK1 IFT122 COMMD7 FKBP9 CFAP100 LCTL LRRC69 MXRA7 CAPN10 MCOLN3 SMARCA1 ZNF670 ZNF425 RNF215 CDHR3 CROCC CCDC74A DNAH2 NELFA B4GALT3 IL13RA1 EMID1 PIGQ GON7 CD101 PDHB PARP3 NUP133 HEBP2 HNRNPH2 TELO2 MFSD6 MT-ATP6 EFCAB12 CHFR BACC1 SLC47A2 FZD2 BMX SAFB GCAT COQ3 BEGAIN TSPAN1 ITGAE SH3BP5L PLSCR2 DTHD1 OSER1 TUSC3 CALR3 MRRF L3HYPDH C2orf81 AOPEP TMEM231 MYB DCTN5 WDR33 CCDC57 DNAAF4 CREBZF ID1 ZBTB34 SLC71A2 BSG IKZF4 LBH SDHB SDSL ZNFX1 SLC22A5 AKAP14 DHX9 ENPP6 NUP188 GRN ZNF879 UNC119 DPP7 TJP3 MMS19 UBALD2 OPA1 CEP170B DNAH3 RFX2 RABL2A DRC11 PPP1R18 SDR39U1 SAXO4 C8orf76 RNF11 TTC4 CFAP70 ZNF813 NUDT21 FOXJ2 PNMA8A CCDC40 MEIG1 SKIDA1 ARFIP2 VCF2 MAP3K7 ZNF229 MCCC1 SOX30 ISG20L2 CSRP2 MKRN1 PPP1CB ANKRD37 TEDC1 PCIF1 CEP95 RRP1B RNPEPL1 EXTL3 OR2T11 MGAT2 NUDT17 TMEM141 MIF4GD LYNX1 MISFA RNF183 LRRC74B ZDHHC16 ELOA CD82 ITGB1BP2 NYAP1 MTFMT FER1L5 SMARCC2 EIF4EBP3 ARAF PIGC NT5C2 CCNL2 M1AP C2orf76 B4GALT2 UQCC5 FAM162A VWA3A LRRC63 MT-ND4L FAM163A AKT1S1 WDR3 ACTR6 VRK3 BRD8 DNAH7 PECR CCDC60 HUS1 SGMS2 ZNF525 NRTN ATPAF1 BRAP SERPINI2 FAM47E PKM CAVIN3 GALNS ZNF311 UQCRC1 NIPSNAP2 RBM41 RARB CBX6 ACSS2 ZNF566 PPP1R42 TRIM11 DHX38 AFG1L RAF1 JPT2 APOBEC3C STX11 SYAP1 MTO1 MBOAT7 ACADVL BLZF1 ABCF3 C12orf43 GUCA1B SKIL CNOT3 SYCE1L SNRNP35 SH3BP4 VASN SUPT4H1 G6PD MOB3A PAOX STN1 OTUD4 SMARCC1 ALG5 TSR1 SEC16A ZDBF2 IZUMO2 ATAD3A ABHD15 SRP72 DOT1L INTS5 SPESP1 TMF1 PPM1B ZNF92 SCIMP DDX24 PRRC2A LCK FH ARL6IP5 SGPP2 HMGCR C19orf44 WDR90 PCCB GPHRB ZC3H11B ELOC PAQR5 AGO4 GTF3C3 TMA16 ZNF540 CRYAB RSPH9 FAM120A HEMGN CD300A TBC1D19 TOGARAM1 HAUS4 ETAA1 CFAP43 CNTNAP3C SENP5 POLR1B C4orf33 CFAP61 MRPL14 DRC10 PIAS2 TGIF1 ZBTB41 HDGFL3 MLYCD PTP4A2 ARMH1 RBM46 SCIN PRPF8 RTL8C FOXO4 CCL27 NOXA1 INSIG2 DGKG HIVEP1 DPAGT1 KDM4A NFIL3 ANKAR PIGM PTGDR TMED5 DNAJC27 ACTR2 IPCEF1 NSMF ZDHHC5 METAP1 APOBEC2 CYGB ZBTB17 DRC8 DUS2 TMEM230 PCDHGA9 TSGA10 FOLH1 ZNF189 DOHH RSPH4A DMGDH PPP1R3E OTUB2 KDM1B SLC25A29 PTPN7 ATP6V1E1 OPN5 HS6ST1 TPD52 C7orf57 CCDC187 MAPK10 CIPC C1QTNF12 SLC38A10 CFAP53 PRSS22 INAVA SLC2A4RG RECQL5 AP5Z1 ULK3 MYLK3 DDX50 PHIP XRCC1 PPAN PEBP4 RBBP9 UBE3B SLC35E4 ZNF175 GNPNAT1 MTMR8 ZNF432 TEX264 GDPD3 CTAGE4 EFHC1 TIMM23B WHR1 VSIG10 PCDHGA6 MOGAT1 LUM RWDD3 TPCN1 TET3 LRRIQ3 CATIP ZNF169 TACO1 PLCXD2 RRAGB DBNDD1 NPIPB2 PHLDB1 SPATA24 ARMC7 ITGB1BP1 MTF1 WDR4 TEX261 FBXL6 TMT1B CBLC GNA11 SYNGR3 NFKBIB ZNF654 IFIT2 P4HTM UBTF PKP3 ANKMY1 GALT KDM3B FAIM CDK2 NUP205 GPATCH11 SNAP29 DUOX1 KLHL14 DRC7 PNPLA1 TERF2IP GFER ZCCHC3 PTGR3 SETDB2 MGAT4B CLTB OAS2 IFT27 RTKN PRXL2C VSIG10L FUT5 ANKRD26 MYDGF IFITM2 ITGB1 ALOXE3 USF2 RILPL1 DDX52 CASP9 LRIF1 LAMC2 DAND5 CRYZ NANOS1 PSMD3 THAP10 CFAP36 PNMA1 HAPSTR1 CCDC74B LZTS3 IL5RA MED12 SETD1B DNAL1 TRIM45 TMEM150A SERPINB1 GGNBP2 CLEC2A PSG3 MSTO1 TDRD5 ARAP1 SIRT7 VWA5B1 MMAB REXO4 MTFR1L AHI1 C2CD2L CFAP65 IL17RC SOX12 MTHFSD NOP9 GPT2 DEFB131B KREMEN2 CPLANE2 REST HNRNPA3 CCDC157 PWP1 LEMD3 COA4 LMAN2L LDOC1 TRIAP1 CYP11A1 COMMD6 SLC30A6 CCDC17 RECK HES1 PPP2CB TTC21A ZNF507 PPP1R2 FOXN4 ZNF35 ODF2L MRPS2 MYBPC3 NOSIP PITPNM1 KIF27 CDC73 SELENOK AK7 PAQR4 RWDD2B FYTTD1 DYNLT3 ISYNA1 PRELID3B C8orf89 AP4S1 RUVBL2 NDOR1 HNRNPL SLC38A12 MROH7 NAGPA GCLC DDR1 DGAT1 CAPN14 CSNK1E DPY19L2 SLC6A6 EIF5A2 SIAH1 RPE65 OSBPL2 NUDCD3 GOLGA8Q FXN CFTR HMGA1 ZNF223 VEGFB RAD23A SRR RCBTB1 MBD3 HMGB1 CCDC30 DDX54 VASP POP7 ZNF239 ABHD12B CDC42EP1 RXYLT1 FBXL3 TP53AIP1 BBS2 GPX7 SNX11 MFAP3 UBN1 PPP3CB METTL26 NICN1 TMPRSS13 LMNTD1 HIPK1 APTX FKBP8 SYCE2 MANSC1 CACUL1 TMEM127 MAP3K7CL COPRS LIMK2 NMRAL1 SCD CFAP47 SESN2 GSTM2 RNASEH2A DDX25 IRGQ AFTPH ERV3-1 DSE ZNF433 CYB5D2 INF2 STRN4 BTBD1 LMF1 GPATCH2L XRRA1 PIERCE1 ZNF575 CCR6 UVRAG TTC23L FLVCR1 ACSM1 PLEC SHQ1 IQCJ PALB2 CFAP99 SERF1B KIAA1143 CYB561 SULT1A2 TIMM17A ZNF165 DDX42 MT-ND4 ZNF567 FOXJ1 ERICH1 CHD3 ARPIN CRIP2 TMEM67 HGD PCARE TMEM86B RTL5 HMGN4 PPIL2 CAVIN4 C16orf89 PM20D2 DZANK1 WBP1L CAPS2 ZNF624 RCC2 BBS10 NME7 CLIP4 LRRC46 CHPF ANKRD45 CALML4 SMYD5 TECPR2 SNF8 NME9 ZMYM6 ANP32D SURF6 TRADD PRSS33 CMPK2 NME4 MAPDA GLTP GLA NUBP1 RAG2 TRAPPC6B POLR3H HLA-C GET1 ACRV1 POC1B GPR135 CSNK1G2 N4BP1 CDK7 CCDC66 PCNX4 ALS2 ZNHIT1 DYNLRB2 BNIP1 RFX1 SLC30A5 SLC39A7 ARMC10 CHST5 ZNF354B HPCA VPS26C PRSS27 TUBA4B SEC61A1 TMTC3 MRPS7 HDAC3 CABIN1 PODNL1 TTLL6 ZNF440 CACNB3 SPACA9 MAP3K19 CUX2 NUDC SPATA9 TMEM14C DOC2A COX10 ZMYND10 TMEM59 RNF4 SCNM1 RAB36 EML2 TOMM70 MAT1A KCTD21 RBCK1 AQP6 LRRC34 SLC10A1 USP42 KXD1 ASCC1 DNAJA3 EFCAB11 GALC SEC31B TXNDC11 KIAA2012 AKIRIN1 PIK3R2 IFT56 TBC1D2 CIMIP1 BIVM SLC35B2 YEATS4 PCGF2 AMZ2 POR TYMP ZBTB3 FBXL2 GLOD4 DUSP26 TIGD1 USP38 EZH1 ACBD7 C1orf87 CNP HEATR6 HYOU1 TCTN1 CDRT4 NDUFS3 TIMP1 GRIPAP1 DEMA1 ZSWIM2 MIS12 UTP25 SUMO3 CD200 ODR4 ZNF606 KIF13A NUP155 MIB2 CDC42EP3 TAF11 CLNK LAD1 PIDD1 GCA SENP1 CC2D2A UBTD1 PFDN6 OR52E4 NSDHL NFATC1 PAF1 RHBDF1 TLCD5 LSS C2 CHERP DDB2 CDK18 ENDOV USP12 EFCAB7 RSPH3 CDC23 TSSK4
Column: 41593_2026_2432_MOESM2_ESM.xlsx-Supplementary_Table_2-Unnamed_30

Genes (1773): AKAP9 PPIL1 ALKBH3 TRNT1 ALG2 NOC2L TPRKB IL17RE VAMP4 SRGAP2C TGS1 TMEM240 TBC1D15 TMEM258 ZNF48 SPMIP11 UVSSA FGF12 PERP PABPN1 ETNK2 ARFGAP1 CYB561A3 PELI1 SEC61B TRIM74 TAF6 ZFAND1 PRDX3 RFK RHBDL1 STMND1 NLRC4 SCYL2 TRIM28 ZNF266 SPRTN FGFR2 SLC46A1 ATP5F1C SLC13A4 TRPM5 RELA IRF2BP2 TARS2 CWC22 VDAC3 ITIH2 HNRNPH1 CLINT1 EFHD2 PXN ARSD MYSM1 NSUN5 PMVK TMEM214 EXOSC1 ZNF626 RABGGTA PWWP3B AASDHPPT SCOC ALDH3B1 STX10 BEX4 ZNF677 USP22 SARS2 ZNF789 KCNC3 VDAC1 ANKS6 DRD1 SENP2 FSIP2 DCAF13 GUCD1 CMC4 TM6SF2 TAF5L TRIM33 ELMOD2 CUTA CRAT PDXDC1 MRPL27 MPHOSPH8 E2F6 PFKFB4 HECA CDC42SE2 IDNK TKT PCBD1 TUBA3D HSPE1 PYCR2 USO1 RPRD1A TMEM109 ISCA2 ENTREP2 ZSCAN16 MACC1 SLC2A2 THSD4 ECHDC1 BCS1L PEX7 PYCARD ZNF276 KIF12 ZNF761 TMEM50B DTX3 ZNF780A POMGNT1 ATP5PD HMGXB3 DDX27 COL5A2 PGRMC2 ZMAT1 OSBPL7 ZNF541 SLC35C1 ALG12 HTR3C PRB4 BGLAP CACYBP COX6C LDHB BANF1 MYL4 PLP2 THAP6 ZNF24 NAXE TESK1 TXNDC9 IGF2BP3 TACR1 MRPS35 EIF4B PNPLA2 ORC4 GTF3C4 NPIPA5 HDGF EDDM13 PSMB8 C10orf143 SNRNP48 C1orf56 TAC4 PABPC1L PMPCB LARP1B CITED1 IDI1 ZNRD2 FITM1 SPDYE5 NRBF2 ELOB MED10 NRARP NR3C2 MTRF1 KPTN RCN2 TGOLN2 FGFBP3 DIMT1 FAM229B DAD1 YWHAZ ELMOD1 ACP1 AGAP9 SQSTM1 FGD3 PSMC6 HINT1 CCDC120 C1RL IL1RAP ANKRA2 MAOB GRAMD2B TCOF1 WDR88 TMPRSS5 PLAT PGLYRP1 UQCRFS1 HERC4 CYTH2 ZDHHC12 CARNS1 TMEM243 FCRLB NMNAT3 PSMD7 C1orf74 UQCRQ ARL6IP6 NFAT5 GK FAAH MAB21L4 RANBP2 PARP14 CRNKL1 SGK2 CALCOCO1 PLET1 ARF1 TIMMDC1 TET2 BKGD C4BPA C1orf210 ORMDL2 WWC2 ZNF565 PTCD1 SH3GLB2 SLX1B PYGL VPS39 ZNF888 BLMH GAMT SNRPD3 NHLRC1 FAM221A METTL18 UROD PRELID3A AMT NDUFA2 PEX19 LDLRAD2 SDF4 KDM6A ARL2BP FMO5 BCL9L CES2 NKAPL ACAP1 FAAP24 KCNN1 STARD6 ZNF552 GPR171 PATZ1 GCOM1 PHF11 CBR3 FLG MDP1 EXD2 MST1 CHDH AFG3L2 SUPT7L CCHCR1 CCDC106 SCPEP1 SDAD1 PGGHG SH3YL1 BOLA1 GHRL SIAE GCNT7 HMX2 NKPD1 AIMP1 PPP1R9A GOLGA7 TRAPPC2 SLC25A31 ERG28 SEPTIN8 AJAP1 GNS WDR54 WDR72 GRPEL1 ZNF275 MYD88 TMEM200A SEPHS1 KATNA1 NR2F6 LARGE2 HAX1 TEX10 GLYATL1 GABARAPL2 SIVA1 PRSS51 RARS2 SIRT3 PRP4K HSPA13 TBC1D26 KLHL7 FSD2 PFN1 LAMTOR4 NTAN1 HCCS SH2D5 ZNF816 DIRAS3 LECT2 CKAP4 PYROXD2 DKK1 USE1 STX19 SNX15 TMED1 ING2 MRPL55 PTPRF HIKESHI GTF2I SLC12A4 MGAT4D C1QTNF9 NHP2 KRT10 ZNF585A INHA UTP3 PPEF2 RHOT2 NGB LHCGR C16orf86 SLC25A5 TAF7L RIOX2 NXPE1 VPS37A NAPG OR52I1 FGD4 RBM22 SLC38A4 EXOSC3 WTIP ORMDL1 MESD KIF1C ZXDB FBP1 SLC37A4 SDE2 BOLA2 WIPI2 SMCO4 GALNT12 RBP5 CISH OVOL2 BOLL TMEM62 DNTTIP1 PSTK SNRPE ELF3 NDUFA6 DERL3 NEK9 RAG1 PCDHA7 CDK11A KLHL9 AS3MT SHOC1 PRPF39 RASSF7 NUP37 HBG1 TSTD1 TNNT1 PIGP BCLAF3 ZNF17 RAI1 DDAH1 LRRC40 DDX3X SMCHD1 NOXO1 ATG14 ANKUB1 TM2D2 IRF9 SLC22A17 UPF1 VPS37D STARD3NL MRPS24 ATP5PO RAC1 SPCS1 CNOT11 CAV3 ATP5ME YIPF2 SYNC ACSBG2 RNPC3 DMTF1 RRM2B TCEAL1 STARD4 ENO2 PUF60 MOSMO PDZD2 RSRP1 TAPT1 BLOC1S6 JAGN1 TTPAL CCNI ARL6IP4 TMEM238 CNTNAP3 KAT2A TSN SYNGR4 EIF3H GRAMD4 ILDR1 ARL4D MSH6 ZNF302 RAB2B PGBD2 RIGI CCKBR VAMP5 ZNF579 LRRC19 MKRN2OS RBM23 CHST14 RCHY1 MOB4 COPS3 ABHD13 LPIN3 FAM156B SLC16A13 DLG3 BCL2L14 ANAPC13 PPP1R8 CHRAC1 FTCDNL1 ANKRD17 TMEM60 UEVLD ATP6V1D NPC2 GRB7 TBCE HSPA1A MAP6D1 TTC32 HNRNPDL ARL3 EIF4A3 ERMARD AKR1C3 POPDC2 ATP5IF1 DPH5 GMFB SEC22B ZSCAN31 ELP5 FAM186B ZNF790 COPE SAP25 HIRA ZBP1 SDHAF3 TMEM209 MED19 APH1A CFAP97 BRI3 RARRES1 AHCTF1 SYVN1 LRP10 TEDC2 TRMT10C DMKN NECAP1 RBM12B NUMBL CAMK1 RPA3 CCNC OR2T2 LYPD6B C6orf132 APBB3 DALRD3 HSPB1 ATE1 HDIP1 ATL3 CASTOR1 C8orf82 SOWAHC AVIL OMA1 LMBRD1 PDCD10 SLC25A22 ARHGEF37 CCNG1 CMTM6 BOD1 NPAS1 TMBIM1 CDON SYS1 ZFPL1 ATP2C2 ERVFRD-1 RAPH1 UBE2D3 TSNAX NOAZFP ZNF460 SLC29A2 NIT2 CCDC183 PRDX2 B3GALNT2 GSAP COX4I1 PSMD5 SOX8 TIGD7 C3orf49 CRB3 DNAJC16 DARS2 MTHFD1 CNPY2 RFC1 ESRP2 DEDD2 UBA3 DCUN1D5 UBE2Q1 CLDN9 EXOC8 DCLRE1C KRT72 PEX12 IQCC RGSL1 NUPR2 SMCP UPK3B CCDC71L FSCN3 THUMPD1 SF3A3 DNAJB9 BSPRY C19orf81 TLR3 RRH SMCO1 PFKM CARF EDEM2 GSTK1 MBD3L1 ZRANB2 RBM38 SQLE SBF1 REPIN1 PSMD8 ZNF513 TMEM9 FAM185A TBC1D8B ELP2 ZNF568 SPATS2L EXOSC8 TMEM43 MMP24OS ARGLU1 UBXN8 ATP12A SMAP1 TBX3 RNH1 KLRK1 COG6 ZBED11 HLA-DMA SLC50A1 RTCB GZF1 DVL3 USP45 GATA6 RB1CC1 CHURC1 NDUFB1 QPRT TMEM45B SPMIP4 BCDIN3D PDCD2 MOB3C KIN ARHGAP26 PWWP2B MCAM TMEM179B CSRNP1 BRCC3 SLC9B1 MRPL46 E2F4 SRSF11 SERP1 CD151 BZW1 MRPL19 RUBCN COPS4 MRPS23 TFPT NOB1 HSPA14 DDX6 NBEAL2 M6PR RAB21 TMEM123 NIP7 RPP14 CUL7 LARP4 NQO2 PDZD11 PSMD10 HBS1L MRGBP PIGK HAP1 SOS1 REL TRIM44 PRKAG2 BAX AAMP CBX4 SNRPB CRIP1 NFRKB VCX3B IQCJ-SCHIP1 PPP1R14B ZAR1 RBM27 HACL2 SYN2 NIFK SLC25A36 TRIM26 ATXN7L3 DBN1 HTR3E OXA1L C1D NFKBIL1 DVL1 RTRAF BEX2 SPEG PTRH2 HERC3 COG2 APCDD1 CPVL MAK PRDM14 TRMT10B TMEM191B ACOT8 ARHGEF38 ZNF585B TIGAR ZNF217 IAH1 PAN2 POLE3 ZNF160 DSTN MED29 OR2A7 ST13 POLR2E ISCA1 SOX15 WDR5 PRMT1 PAXX KCTD5 C17orf75 PTPN14 RAB23 NUDT8 CSNK1G3 IRF2BP1 MRPL35 ZNF766 NR2E3 RBMX SPIN1 CIAPIN1 XPA SUGP1 SDHAF4 LRRC59 ARMCX6 POMK POLD4 COMMD9 CATSPER4 NRDC GTF2A2 CLK4 KRT18 KLHL3 ACOX2 SIGIRR NSA2 CELA2B SDR42E1 HOOK2 PAPOLA INHBE NT5C3B ZFYVE19 DDX18 TAT APPL1 STUB1 DNAJA1 UBXN1 RPUSD3 PHKA1 ECEL1 TCEA2 MECR STX17 DDIT3 LRRC61 AGPAT2 NAA40 EIF4H ACTL6A ZFP14 QNG1 NT5DC2 TYW5 RABGGTB C6orf136 HYAL3 TGFBR2 TIA1 TAP1 ZNF706 ZNF7 MRPL49 NAPRT FGFR1OP2 RFPL2 SOD2 KLK14 TSHR COL9A3 AREL1 CBY3 BRIX1 FMO4 SSB ITGB8 THAP9 DHX15 ZNF614 MYL7 NUDT16L1 EMC2 SUOX SPDYE1 CTSO NUDCD2 PLEK2 ABCC5 PANX2 SCEL EIF2D IZUMO1 UBE2M PER3 ZHX1 ABHD10 PROSER1 MTRF1L ENGASE GLRB FPGS VMO1 PLN FGFRL1 PPIA SPDYE2B PCDHB12 GYPB TEX12 BHMT FLRT1 ELMO3 ADI1 FDFT1 FERRY3 MFF NSUN7 IQGAP1 NPW SLC25A3 ANXA2 MAPK1IP1L USP47 EMC4 NOC4L MOCS2 VWA1 ZNF613 NDUFV2 ZNF517 P3H2 RAPGEF2 TSPYL4 RNF41 RAD50 BUB3 TULP1 PLA2G12A ABCA12 AMHR2 SENP3 CRACR2B OTUD6B KCNMB2 ZNF260 NAPA ZNF319 STYX RNF19B MYO1C SEC14L2 MPP3 PSMD14 AP4E1 ANGPTL2 UBE3A IMPA1 SLC35F5 PDCD4 CCNJ FAM50A MORF4L2 TNNC1 KIAA1191 TRIP6 ZNF451 NDUFA7 JKAMP TMEM263 ADAM9 ACD GTPBP8 ERAP1 GUK1 TSFM TWSG1 ZNF491 USP3 MTNAP1 NUAK2 IFITM3 C2orf68 CHM HPR TDG ADRM1 CRELD2 ACTC1 SPIN2A GABARAPL1 EIF5 MBD2 FKBP14 DRC2 TRIM61 KCNK12 DCLRE1A GSTT2B FBXO4 MSMO1 ZNF561 AGGF1 NANOS3 SHBG TIAL1 MAGEE1 UBXN7 STOML2 MR1 CEBPZ PLEKHA3 TIAM2 FRAS1 RGPD6 MAP3K12 CSKMT KAT5 SRSF5 DCP1B ZNF292 SERPINE3 STXBP3 TMEM98 FAM217A UCN KCNQ1 CDC42EP4 PRSS8 RPF1 ARHGAP33 NHLRC3 ARHGEF26 AVPI1 SMUG1 MISO1 BACH1 AKR1A1 TMEM115 WNT11 CHMP4A TIGD5 CXorf38 GORASP1 ARHGAP24 ACTA1 PDHA1 TAF1D C2orf66 CYP3A7 SCAMP2 MRPS18C RAB25 CREG1 ATN1 FBXL22 SPX LRRC14 RBM28 HDAC6 VPS4B PLEKHN1 SDS DOP1A ARHGAP8 NIPSNAP3A TLN1 BTN3A1 RIC3 GPX5 RUVBL1 ECI1 ZNF655 TSPYL1 ECH1 QPCT SPMIP5 NDUFA3 MAP3K4 UBB TNK1 ADH4 CCDC68 PFN2 ZNF410 RNF103 ZNF277 COXFA4 SLC25A32 FAM76A C16orf78 AIMP2 POP4 PCDHGB1 PCMTD1 AKAP7 TIMCC MRPL24 SYPL1 DNAJC28 MYO9A NT5DC1 SRSF7 MMP23B TRMT11 KLHL36 UCP1 FOXP4 ARID4B CCZ1B CA1 RNF113B WDR75 TRIM39 RNF114 AASDH ESYT1 EIF2B2 SLC10A4 ZMAT2 PNN SPATA31H1 TMED4 ADNP2 FAM161B SLC19A2 TARDBP ZNG1E TNNT2 GET4 TDRD12 ATG101 ZBTB6 PSMD1 PDPN ZNF763 HMGCS1 CYP3A5 SPATA7 EXOG PROC PPP1R21 MRPL47 MRPL9 PDE6G RANBP1 CCDC196 AMZ1 RPLP2 GATAD1 HECTD3 OR2A14 ZNF727 TSACC KRABD1 NUFIP2 RRP9 SLC23A1 IL15 GLCE CASP2 HR OXSM FLT3LG SPATA32 YAE1 TSC22D4 OR1L8 WLS OGA TRMT10A USP15 NUP210L PHF3 SLC26A11 SPOPL SPDYE17 SLC25A23 DCAF11 SP9 IFT25 YIPF6 RTCA ZNF827 UBE2B COPS7B CLCC1 EDF1 FTSJ3 MAF1 SF1 RPL22L1 DACH1 CMTM5 CNTD1 DDX5 RAB5A FLRT3 LYSET B3GNT7 NDUFB8 TRAM1 ALG14 SENP6 SPG21 MKKS BUD23 GRHPR SMIM28 LSM14A IL37 PPP1R13L PPIE AKR7A3 GSS CLN5 HDDC2 MYRF ADAM17 MBNL2 COX5B CYBC1 SYNRG PWP2 ACSM6 NIPA1 CPB2 LACTB GNRHR MSL3 C1orf52 SUSD3 GRM2 TXNL1 C9orf43 CRELD1 PUSL1 RNF13 PLA2G4F ATP5MC3 ZNF141 KRT86 CLK3 C1orf53 ARF4 HTR2B POLR1E SCAMP1 L3MBTL3 DSG2 ZNF384 ADGRG1 TBCK RNASE4 KMT5C APRT VAPA C15orf62 ZNF287 ZNF174 AMIGO1 PTAR1 TMEM17 RBAK XRN1 HDHD3 CERCAM ZNF740 ARHGEF16 NFKBIA NEDD4 PDCD6IP SWAP70 VEZF1 PRH2 TEFM CNIH4 ISOC2 ZFP62 CBR1 MTG1 ANKRD34C IL18 ASMTL SPIN4 ETV3 RALBP1 MANEA EID2 MRPL53 DHX29 ATAD1 PLEKHA8 HBP1 ANKRD10 CFAP298 ANGPTL6 RP2 EPOP AGRN TNNI1 CYSTM1 ZIM2 ABCB6 HADHA UBE2J1 MIS18A ERVK3-1 PNPO RBM4B UTP11 MRPL2 RDH16 ATXN7L3B ANKMY2 NLRX1 SNRNP27 PHF10 PEBP1 ACMSD ZNF718 CPSF7 IL7R TMEM138 MRPL43 SLC15A4 PHC3 LRRC42 MRPS18B PTS IKZF5 PATJ MAPK7 DNMT3B GPA33 SUPT20H MOAP1 KMO BMF EMG1 CNKSR1 ZNF772 ZNF207 SPOUT1 PHPT1 CA3 PRXL2B TMEM116 UBXN4 TGFBR1 SLC9A8 FAM199X SCO1 MBLAC1 ERLEC1 COPS2 ZNF81 ABI1 FAM90A1 METTL17 HMGN1 HSPBAP1 DPH7 TSPAN6 OR2T10 DCDC2 COA8 ARG1 TBX6 MORN4 NLE1 CUL3 CCDC51 SRRM2 PTPRG ZPBP UBE2A IL3RA CALM2 SRSF6 MMADHC FKBP2 CTSH TOPORS WFDC2 TCTA TWNK ZBTB26 PDC NDUFB4 DTX3L SPATA21 TMEM42 TRMT1L SBNO2 MRPL32 TMEM106C SELENOF MYL3 TRMT13 CNBP CNOT2 NDUFB9 CMYA5 UHRF2 UBALD1 RPS19BP1 WASL TRIM17 SNAPC5 RNF126 RC3H1 UQCR10 ACBD6 GSTZ1 WDR74 COQ6 PWWP3A CPOX FAAP20 BLOC1S1 NDUFAF8 SRSF1 C17orf58 CROT WBP1 CHORDC1 ESCO1 SPMIP3 NDUFS8 ANKRD54 NUP54 SCHIP1 RDH11 CDC42SE1 SCYL3 LYSMD3 MEIS1 TULP2 ZNF546 CCDC28A GOLGA8A IFRD2 PIGA GRINA GOLT1B KCTD11 MX1 RCE1 SECTM1 MST1R BEX3 RHOXF1 RNASEH2C BEX1 NOP16 ANO8 TRANK1 ZNF878 PLPPR2 TPRG1L PRKCI MCRS1 SMDT1 KCNMB3 ENTPD7 PSME2 CAMKMT TOR1A MASP2 PRNP PDGFC TMEM87B PCDHB2 MRPL28 SLC5A6 SH3GLB1 EPB41L4A EBP CBLL1 ARID2 ZBTB24 SMAD2 SACK1G ZNF605 SAMD5 ZNF334 SLC25A6 UFM1 CLDN20 EIF4G2 GOLGA5 SLK CEPT1 ARMCX2 FADD DTNBP1 TRIM5 PPA2 FBXW12 RHOF TMEM167A TACR3 RWDD4 PIH1D1 CTRL EVPL GRIK1 GP1BA RDH13 CSDE1 GCNT3 MIA LCN12 SLC49A4 ERMP1 GSPT2 ZFX PROSER2 ANXA3 CLHC1 ARMC6 GTF2F2 NGLY1 ZNF415 DDX46 CLDN8 GOPC KPNA5 GSTA4 TUFT1 PARK7 CT55 TRIM73 SETD6 TIPRL ZNG1B CHRNB1 BMPR1B NR1H2 PLRG1 VPS25 SPSB3 MAT2A STXBP4 SNX13 IFIT1 ITGA7 TRIM4 GPRASP2 ZNF485 NLRP2 HSPA9 CACFD1 OR2B11 LRRN3 TMEM39A APOOL LARP7 ZSCAN26 CCNH BCAM EGLN3 CDC16 NRBP2 CCSAP CHCHD5 COBLL1 CWC25 MTFR1 ASPSCR1 LRPAP1 TMEM170B ZFAND2A GNL3 SLC39A13 CAPZA1 CTNS LCA5 MTFP1 MROH6 COMTD1 BOLA2B LSM8 RNF167 RBL2 C18orf32 HSP90B1 ZNRF2 PIP4P1 NME3 POLI GMPS ACADM SRSF2 SYNCRIP SPIN2B TMC4 PLA2G4B ZNF285 C8G HBM MMP19 RASA1 TAS2R3 WDR82 CPT2 EPCAM EPM2AIP1 WDR41 ADH5 FRG1 GPRASP3 PHAX CA13 WASHC3 SPINT1 STK11 VDAC2 CCDC83 SIRT6 ABCD4 NEDD8 ATP7A CXorf58 PNKP PRPF38A CDIPT CHCHD2 EDN2 C9orf72 ZNF577 KYAT3 HTATIP2 GRHL2 PRL FBH1 RYK GTF2F1 BECN1 SEPTIN1 SRSF10 RNF146 TP53BP2 AMOTL2 VAMP3 GGA2 SLC22A4 SMTNL2 LRRTM2 TRIP12 C1R ARL16 RBM8A C1GALT1C1 TALDO1 AUP1 FAABTP ING4 BMP7 HBA2 MDH1 WBP2 ZFP69 EIF3G SELENOW THAP3 INTS12 UBAC2 ADCY7 NUDT12 GARIN1B CNOT4 LDHA PNPLA8 RMC1 DNAJC4 MRPL54 CTSD LAMA5 MRPS28 COASY FBXW9 FBXO11 PNMA3 RPP21 SMARCD1 ARL1 VTA1 TMEM200B GTF2A1 SUMO1 RNF111 E4F1 ACCS TFR2 ALG3 ALAD TINAGL1 LRRC58 ARVCF RFNG POTEJ FLII GFM2 EVI5L SLC7A3 DDIT4 SH2D6 SPIN3 NFE2L3 DNAJC14 NATD1 MPC2 TMEM184C CABYR ZBED3 DGAT2L6 WEE2 AMY2B NUCLEOLIN ASB10 BCAS4 ZNF430 MTHFD2L ZNF530 LZTS2 KLC3 CD46 ZSCAN25 HEMK2 MIMS2 STARD5 PLD2 EDEM1 TMEM134 SARAF NOX1 COPS5 TDRP TADA2B AK3 PTGR2 ABHD1 U2AF2 PRSS35 IFNGR2 DACH2 USP6 SCRN1 STON1-GTF2A1L VPS33A PRRG2 PPP2R3B ARL2 GNB2 DNAJC12 C6orf52 REXO2 TOM1L1 AOC3 CATSPERE BPIFC SLC25A34 SELENOT TMEM205 OPN1SW ACAA2 MTMR4 SPDYA CDC37L1 ZDHHC8 TEX11 PIAS1 SSNA1 SRFBP1 C8orf33 TRUB1 RALGPS1 NTM ZC3H15 HACL1 SNW1 SLTM SFXN2 G3BP2 TCF25 FRAT2 KLHL28 MRPL57 TCEAL9 PLEKHJ1 UFC1 GCLM TMEM106B EFR3A TCEAL7 UFL1 IFI6 PPP1R14A BTBD18 PDGFA TOM1 KRTCAP3 GTPBP2 TRIM32 KPNA7 SEC22C ZMYM2 GUSB ENHO NPPA COL10A1 SLC33A2 PAPOLG MPZ CRIPT ZNF771 TMX1 CDH3 CISD3 PLPP5 PIK3C2A CRY2 SLC7A1 AGER LRRN4 PTRHD1 ERMAP SLC22A25 COX6A2 PGP CCDC47 KLK15 COX7A2
Column: 41593_2026_2432_MOESM2_ESM.xlsx-Supplementary_Table_2-Unnamed_31

Paper: PMC13724278 (part 3 of 12)
